Source: Rummagene, which extracts columns of genes from supplementary tables. Genes are given as human symbols even where the study used another organism, and not in the table's order.

Genes (8): ATP5PF, BAG6, F2, F3, F5, F7, F8, PRB3
Column: pone.0179742.s011.xls-S7_Researchers_sequences-Table_S7_Summary_of_the_HVR1_sequences_for_the_excavation_and_genetic_teams
Caption: to the aDNA lab, each researcher considered has handled all human remains were genotyped (**S7 Table**)  Summary of the HVR1 sequences for the excavation and genetic teams.(XLS)  Click here for additional data file

Paper: PMC5497962
